Paper: PMC12108762
Gene lists read by software from the paper's tables and supplementary files (Rummagene). Names were converted to human gene symbols, whatever the organism studied; row order is not kept.

Column: biomedicines-13-01052.nxml-Table_2-Receptor
Genes (6): TLR9 TLR2 TLR7 TLR5 NOD2 TLR3
